Paper: PMC9873981 (part 20 of 20)
Gene lists read by software from the paper's tables and supplementary files (Rummagene). Names were converted to human gene symbols, whatever the organism studied; row order is not kept.

Column: mmc3.xlsx-BrM138-Hugo_Symbol
Genes (1334): ABCA4, ABCB1, ABCB10, ABCC1, ABCC4, ABCC6, ABCC8, ABHD17C, ABL1, ACACA, ACAD10, ACAN, ACE, ACKR4, ACSL1, ACTB, ACTL6B, ACTN3, ACTN4, ACVR1, ADAM11, ADAM21, ADAMTS13, ADCK5, ADCY5, ADCY6, ADGB, ADGRB1, ADGRD1, ADGRD2, ADGRF3, ADGRV1, ADSL, AEBP1, AEBP2, AGAP2, AGBL1, AGRN, AGT, AHI1, AIG1, AIRE, AK6, AKAP8, AKAP8L, AKR1B10, AKR7L, ALDH1L2, ALKBH3, ALMS1, AMBRA1, AMH, AMHR2, AMN, ANGPTL3, ANK2, ANK3, ANKH, ANKMY1, ANKRD13B, ANKRD24, ANKRD28, ANKRD35, ANKRD36C, ANKRD44, ANKS1B, ANLN, ANO2, ANO4, ANO5, ANO8, ANPEP, ANTXR2, ANXA7, ANXA8, AOAH, AOX1, AP1G2, AP1M1, AP2A1, AP2B1, APBA2, APC, APEX2, ARAF, ARAP1, ARAP2, ARFGAP1, ARHGAP20, ARHGAP23, ARHGAP26, ARHGAP32, ARHGDIG, ARHGEF11, ARHGEF12, ARHGEF15, ARHGEF28, ARHGEF39, ARID1A, ARID4A, ARL8B, ARMC3, ARMCX4, ARPP21, ARSG, ARX, ASAP3, ASCC2, ASCL2, ASH1L, ASIC3, ASPA, ASPM, ATCAY, ATF6B, ATG16L1, ATG2B, ATL2, ATP10B, ATP2B3, ATRN, ATRX, ATXN1, ATXN10, ATXN2L, ATXN7L2, B3GAT1, B4GALT7, BACH1, BCAR3, BCL9L, BDP1, BEAN1, BEST3, BEX4, BFSP2, BICC1, BICD1, BIN3, BIRC6, BLK, BLM, BLTP1, BMAL2, BPIFB4, BPTF, BRAF, BRAP, BRCA1, BRD2, BRD3, BRD9, BRF1, BRINP3, BRPF3, BTBD2, BTN2A1, BTN3A1, C10orf105, C19orf67, C1QL1, C1QTNF9B, C1orf115, C1orf167, C20orf96, C4A, C4orf54, CABIN1, CACHD1, CACNA1B, CACNA1C, CACNA1G, CACNA1H, CACNA2D4, CACNB1, CACNB4, CACNG4, CACNG7, CACTIN, CADM1, CAMK1D, CAMK2D, CAMTA1, CAPN11, CARMIL3, CASK, CASP1, CASP8, CATSPERD, CATSPERG, CC2D1B, CCAR1, CCDC117, CCDC142, CCDC171, CCDC18, CCDC184, CCDC32, CCDC60, CCDC7, CCDC73, CCDC88C, CCND3, CCNF, CCNH, CD163, CD79A, CDC42BPG, CDC45, CDCA2, CDH3, CDHR2, CDK11B, CDKN2A, CEACAM20, CECR2, CELF1, CEMIP2, CEP170B, CES1, CETP, CFAP251, CFAP47, CFAP97, CFH, CGB1, CHERP, CHFR, CHM, CHN2, CHP2, CHRM1, CIB1, CIMIP2C, CKAP4, CLCN7, CLEC18A, CLIP2, CLN6, CLVS1, CMIP, CMYA5, CNKSR1, CNTD1, COA1, COG6, COL12A1, COL15A1, COL23A1, COL25A1, COL3A1, COL4A1, COL5A1, COL6A3, COL6A6, COL7A1, COMMD3-BMI1, COPA, COPS7B, COQ4, COQ6, COX6B2, CP, CPLANE1, CPNE6, CPS1, CRACDL, CRMP1, CROT, CRTAP, CRYBG3, CSAD, CSF1R, CSMD1, CSMD3, CSPG4, CTBP2, CTNNA1, CTNNA2, CTR9, CTSE, CTTN, CUL9, CYC1, CYP21A2, CYP2A7, CYP2C19, CYP3A4, CYP4F2, D2HGDH, DBR1, DCAF11, DCDC1, DCDC2, DCHS2, DCP1A, DDB1, DDB2, DDX31, DDX60L, DENND1B, DENND2B, DENND4B, DGCR8, DGKK, DHRS7B, DHX37, DIAPH2, DIP2A, DIP2C, DISP3, DLG4, DLGAP4, DLK2, DMD, DMGDH, DMP1, DMRT2, DNAAF8, DNAH10, DNAH3, DNAH5, DNAH8, DNAJB1, DNAJC2, DNAJC6, DNAJC9, DNASE1L2, DNM1, DNMT1, DNPEP, DOC2A, DOCK1, DOCK3, DOCK5, DOCK6, DOCK8, DOP1A, DPEP3, DPF3, DPP4, DPY19L2, DRD2, DSCAML1, DTHD1, DTX2, DTYMK, DUOXA1, DUOXA2, DUSP9, DYNC2LI1, DYNLT2B, E2F7, EBF2, EEF1AKMT1, EEIG1, EFCAB10, EFCAB8, EFEMP1, EFHB, EFTUD2, EGR2, EHHADH, EI24, EIF2B5, EIF3D, ELAC2, ELMO3, ELOB, EMC7, EMID1, EN1, ENPEP, ENPP2, ENTR1, EOMES, EPHA3, EPHA6, EPHA7, EPN3, EPRS1, EPS15L1, ERAP2, ERBIN, ERC1, ERCC2, ERCC6, ERCC6L, ERO1A, EVC2, EXOC3L1, EXOSC5, EXOSC6, EXT2, EYS, F12, F5, FAAH2, FABP4, FAF2, FAHD2B, FAIM2, FAM120AOS, FAM120C, FAM124A, FAM171A1, FAM187A, FAM193A, FAM20C, FAM234A, FAM47C, FAM86B1, FAN1, FANCI, FANCM, FAT4, FBLN5, FBN1, FBRS, FBXL7, FBXO11, FCHSD2, FER1L5, FES, FHDC1, FHL1, FIBCD1, FKBP8, FLNA, FLT1, FLT3LG, FLT4, FMO2, FNDC1, FOS, FOSB, FOXO4, FOXP3, FRMPD1, FRMPD4, FRRS1, FXN, FXYD3, GABRA2, GABRA6, GABRE, GAD1, GAK, GAL, GAL3ST3, GALNT8, GAPVD1, GAREM1, GARNL3, GATAD2B, GBP4, GDA, GFAP, GGCX, GGTLC1, GHR, GID4, GJA8, GKAP1, GLB1L, GLIS3, GLMN, GLP1R, GLYATL1, GMPPA, GNPTAB, GOLGA8R, GON4L, GORASP1, GPATCH4, GPATCH8, GPHN, GPI, GPR156, GPR31, GPR45, GRB10, GRIA3, GRID1, GRID2, GRIK1, GRIN3B, GRIPAP1, GRM8, GSTT2B, GTF2IRD1, GTPBP1, GZMH, H1-10, H2AC14, H3C3, H4C7, HAAO, HCN1, HDAC4, HDAC6, HDGF, HECTD4, HELZ, HERC2, HEXD, HEY1, HIGD2A, HIP1, HIP1R, HIVEP3, HK3, HLA-A, HLA-DQA1, HLA-DRB1, HMBS, HMCN1, HMCN2, HMGB3, HMX1, HOXC4, HPF1, HPS5, HPSE2, HRNR, HSCB, HSPA6, HSPA9, HSPG2, HSPH1, HTR3C, HUWE1, HYAL1, HYKK, ICE1, IFFO1, IFNA4, IFT88, IGBP1, IGFALS, IKZF1, IKZF3, IL17RC, IL5, INO80, INTS10, IQGAP1, IRAK4, IRF5, IRF8, IRGQ, ISM1, ISOC2, ITGAD, ITGAM, ITGB5, ITPR2, ITSN1, IVL, IZUMO1, JMJD1C, JPH1, JPH2, KALRN, KANK3, KAT6A, KAT6B, KCNB2, KCNE5, KCNH4, KCNJ13, KCNK10, KCNMA1, KCNT1, KCNT2, KCP, KCTD3, KCTD5, KDM4C, KDM7A, KIAA0753, KIAA0930, KIAA1210, KIAA1549, KIF15, KIF18A, KIF5A, KIFAP3, KIR2DL1, KIR3DL3, KIRREL2, KIT, KLC1, KLF11, KLHL6, KLHL7, KLK2, KLRC3, KMT2C, KMT2D, KPNB1, KRAS, KRT25, KRT5, KRT6B, KRT72, KRTAP13-1, LAMA2, LAMA3, LAMA5, LASP1, LDAH, LDLR, LILRA6, LILRB1, LIMCH1, LIMK1, LIMK2, LIPM, LITAF, LMAN1L, LMNB2, LONRF2, LOXHD1, LRP1, LRP1B, LRRC37B, LRRC52, LRRC59, LRRC71, LRRD1, LRRIQ1, LTB4R, LTBP3, LTBR, LYVE1, LYZL1, MAB21L1, MACF1, MAGEA8, MAGEB16, MAN2B2, MANSC4, MAP1B, MAP3K19, MAP3K6, MAST1, MAST4, MAT2B, MATN2, MCC, MCF2L2, MCM3AP, MCM6, MCM7, MCRIP2, MCTP2, MCUB, MDC1, MDH1, MECOM, MED12, MED12L, MED13L, MED14, MED15, MED8, MEN1, MEP1A, MERTK, MET, METAP1D, METTL25B, MGAM, MGAT4C, MGAT4D, MICAL1, MICAL2, MICAL3, MIDN, MINDY1, MKS1, MLIP, MLLT6, MMP17, MOCS1, MOGS, MORC1, MORC2, MPDZ, MRGBP, MRGPRX1, MROH2A, MROH8, MRPL11, MRPS18B, MRPS27, MSX2, MT-CO1, MT-CO3, MT-ND1, MT-ND4, MTCL1, MTMR1, MTMR2, MTREX, MUC16, MUC17, MUC19, MUC2, MUC5AC, MUC6, MUSK, MYBL2, MYBPC1, MYF5, MYH10, MYH6, MYH7, MYO15B, MYO5C, MYO7A, MYOM2, MYOM3, MYPN, NAA10, NAA40, NAF1, NALCN, NASP, NBPF1, NBPF10, NBPF12, NCBP1, NCOR2, NDOR1, NDRG4, NDUFAF2, NDUFAF3, NEFL, NEK1, NEK4, NELFB, NELL2, NEO1, NEU1, NEURL1, NEURL2, NF1, NFATC4, NFKB1, NFKBID, NFS1, NIN, NIPBL, NISCH, NKIRAS2, NKX6-3, NLRC5, NLRP12, NOL12, NOL4L, NOL7, NOM1, NOP9, NOS1AP, NOS2, NOXRED1, NPAP1, NPAS4, NPBWR2, NPY5R, NRAP, NRDC, NRG4, NRXN1, NSMF, NSUN2, NT5DC1, NT5M, NTAQ1, NTRK2, NTSR1, NUCB1, NUDT11, NUF2, NUP153, NUP160, NUP188, NUP214, NUP35, NXN, ODAD1, OPA1, OR10G4, OR11H4, OR2AJ1, OR2F2, OR2J3, OR4A15, OR4D5, OR5AP2, OR5T3, OR8G5, ORC1, OSBPL10, OSMR, OTOG, OTOP3, OTP, OTUD6B, OVOL1, OXTR, P2RX2, P2RY2, PAFAH1B1, PAGE2, PAH, PAN2, PAPOLA, PAPPA2, PARG, PARP12, PCDH11X, PCDH12, PCDH19, PCDHB10, PCDHB14, PCDHB8, PCDHGA4, PCLAF, PCNT, PCNX2, PCYOX1, PDCD10, PDE4DIP, PDE8B, PDIA4, PDLIM5, PDZD2, PDZRN3, PEG3, PGAP2, PGBD2, PHF3, PHGDH, PHKA1, PHKB, PHKG1, PHKG2, PHLDB2, PI4KB, PICK1, PIEZO1, PIGK, PIGU, PIK3CA, PIK3CB, PIK3CG, PIN4, PITPNM1, PITPNM2, PITRM1, PKD1L2, PKD1L3, PKD2, PKHD1, PKP4, PLAA, PLAAT4, PLAUR, PLCB4, PLCD4, PLCH1, PLEKHA4, PLEKHA8, PLEKHG3, PLEKHG4B, PLVAP, PLXDC1, PLXNB2, PLXNB3, PLXNC1, PMS2, POLA1, POLR3C, POLRMT, POM121, POMK, POTEE, POTEJ, POU2AF3, POU2F2, PPDPF, PPFIA4, PPFIBP1, PPP1R10, PPP1R2, PPP1R9B, PPP4R1, PPP6R2, PPT2, PRB4, PRDM9, PRDX5, PRKAR2A, PRKCQ, PRKCZ, PRNP, PROCR, PROK1, PROM1, PRPF4, PRPS1, PRRC2B, PRRX1, PRSS2, PRSS35, PRTN3, PSG3, PSG4, PSG6, PSG7, PSG8, PSIP1, PSMA1, PSMC3, PSMD1, PSMD11, PSMD4, PSMD7, PSPC1, PTEN, PTGER3, PTGIS, PTOV1, PTPN23, PTPN9, PTPRD, PTPRQ, PTPRR, PTPRU, PTPRZ1, PTS, PUM2, QTMAN, RAC2, RAD21, RAD54L, RALGPS1, RANBP3, RAP1GDS1, RAP2B, RARA, RASAL2, RASGEF1A, RASIP1, RBL2, RBM39, RBMX2, RBP1, RBP3, RC3H1, RCN2, RCOR2, REL, REPS2, RET, RFPL3, RGMA, RGS12, RGS3, RHBDD2, RHOT1, RIIAD1, RIN3, RING1, RIOK1, RMDN3, RMI1, RMND5A, RNF19B, RNF39, RNF40, RNF8, ROPN1B, RP1, RPAP1, RPGRIP1L, RPL10, RPL17-C18orf32, RPL3, RPLP2, RPRD2, RPS3, RPS6KA3, RPS6KA4, RPS6KA6, RPS6KB2, RRN3, RRP1, RRP12, RRP1B, RRP8, RS1, RSPH10B2, RSU1, RTF1, RTL3, RTN2, RUNDC3B, RUNX1T1, RUNX2, RWDD3, RXRG, S1PR5, SACK1B, SACS, SAFB, SAMD15, SAMSN1, SAXO1, SBF1, SBNO2, SCIN, SCMH1, SCN10A, SCN3B, SCN4A, SCRIB, SCRN2, SDCCAG8, SEMA3B, SEMA4D, SEPSECS, SERPINB10, SERPINB4, SERPINB6, SERPINE2, SERPINH1, SESN3, SETD2, SETD6, SF3B2, SFMBT2, SGTA, SH2D2A, SH3BGR, SH3BP5L, SH3GLB2, SH3RF3, SH3TC1, SHANK3, SHFL, SHOX, SHQ1, SHROOM3, SI, SIAH2, SIGLEC12, SIGLEC6, SIM1, SIMC1, SIPA1L1, SIX5, SKOR1, SKOR2, SLC11A2, SLC15A5, SLC19A1, SLC22A10, SLC25A2, SLC25A5, SLC25A6, SLC26A6, SLC27A6, SLC28A1, SLC2A3, SLC2A8, SLC30A9, SLC44A3, SLC44A5, SLC45A2, SLC4A3, SLC4A4, SLC4A7, SLC5A4, SLC9A3, SLC9A8, SLC9B1, SLFN11, SLITRK2, SLITRK4, SMARCAD1, SMARCB1, SNAPC4, SND1, SNX29, SNX9, SOAT2, SOCS2, SPAG17, SPAG4, SPANXB1, SPATA18, SPATA31D1, SPATA31G1, SPG11, SPG7, SPIB, SPICE1, SPMIP9, SPOP, SPOUT1, SPTAN1, SRGAP1, SRGAP2, SRGAP3, SRPX, SRRM2, SSR3, SSUH2, ST8SIA2, STAB1, STARD3, STAT5A, SUDS3, SULF1, SULT1A1, SUN2, SUN3, SUPT16H, SUPV3L1, SUSD3, SV2A, SYCP2, SYN1, SYNE1, SYT10, SYT3, TAB1, TAS2R60, TASOR, TBATA, TBC1D13, TBC1D22B, TBC1D31, TBC1D32, TBCK, TCF7L1, TCTN1, TDRD9, TEK, TEKT5, TEKTL1, TENM4, TENT4A, TENT5A, TENT5B, TERT, TEX13C, TFAP2A, TFPI, TGM1, TGM7, TGS1, THEM4, THSD1, THSD4, THTPA, TICRR, TIMELESS, TIMM10B, TIPE3, TLL2, TMCC3, TMED4, TMEM132D, TMEM168, TMEM253, TMEM60, TMEM67, TMEM74B, TMLHE, TMPRSS6, TMT1A, TMTC3, TMX1, TNC, TNFAIP1, TNFRSF10C, TNNT3, TNRC18, TNRC6A, TNRC6B, TNS3, TNXB, TONSL, TP53, TP53BP2, TP53I11, TPCN2, TPSAB1, TPTE2, TRAF7, TRANK1, TRIM24, TRIM25, TRIM6-TRIM34, TRIM66, TRIP13, TRPC5, TRPM1, TRPM2, TRPM4, TRPM8, TRPV1, TRRAP, TSC22D2, TSEN34, TSPAN9, TSSK4, TTBK2, TTLL5, TTN, TTR, TTYH1, TUBG2, TXNRD2, TXNRD3, UBC, UBE2D3, UBR1, UBR4, UBXN8, UGT2B7, UMOD, UNC13A, UNC50, UNC5C, UNC5D, UNK, UROC1, USH1C, USH2A, USHBP1, USP11, USP54, VASP, VAV3, VPS13B, VPS13C, VPS18, VPS35L, VPS41, VPS54, VPS8, VSIG10, VWDE, VWF, WASHC2C, WDFY3, WDFY4, WDHD1, WDR17, WDR19, WDR36, WDR37, WDR48, WDR5B, WDR82, WFIKKN2, WHR1, WIPF1, WIPI2, WNK1, WNT8A, WWC3, WWP2, XAF1, XKR7, XPNPEP2, XRN1, ZC3H7A, ZCCHC2, ZDHHC20, ZDHHC24, ZDHHC5, ZFAND4, ZFAT, ZIC1, ZMYM3, ZMYND11, ZMYND12, ZNF135, ZNF140, ZNF160, ZNF169, ZNF200, ZNF211, ZNF219, ZNF230, ZNF24, ZNF274, ZNF280B, ZNF300, ZNF329, ZNF334, ZNF35, ZNF41, ZNF439, ZNF467, ZNF468, ZNF507, ZNF525, ZNF526, ZNF570, ZNF571, ZNF573, ZNF583, ZNF662, ZNF664, ZNF675, ZNF713, ZNF721, ZNF74, ZNF747, ZNF776, ZNF814, ZNF831, ZNF850, ZNFX1, ZWILCH, ZXDA

Column: mmc3.xlsx-BrM169-Hugo_Symbol
Genes (999): AAMP, AASDH, ABAT, ABCA7, ABCB9, ABCC3, ABCD2, ABCE1, ABL1, ABLIM2, ACAP2, ACCS, ACOX1, ACSM2A, ACTL10, ACTN1, ACYP2, ADAM11, ADAMTS13, ADAMTS18, ADAMTS9, ADGRE5, ADGRF4, ADGRG7, ADGRL2, ADM2, AFAP1, AFF4, AFG1L, AGBL2, AK2, AK8, AK9, AKIRIN2, AKR1C1, ALDOB, ALOX15, ALPG, ALYREF, AMBN, AMBP, AMPD3, AMTN, ANHX, ANK2, ANKDD1B, ANKRD13A, ANKRD36C, ANKRD39, ANKS1A, ANKS3, ANP32A, ANXA8L1, AP1B1, AP1G2, AP3D1, APBB2, APOB, APOO, AQR, ARGFX, ARHGAP18, ARHGAP20, ARHGAP29, ARHGEF15, ARHGEF37, ARHGEF4, ARL4C, ARL5B, ART3, ARVCF, ASAP1, ASB13, ASF1B, ASH1L, ASPSCR1, ASTN2, ASXL3, ATAD5, ATG13, ATP10D, ATP13A1, ATP13A5, ATP6V0A1, ATP6V1C2, ATP8A2, ATP8B3, ATRX, ATXN10, B3GALT2, B3GALT6, B4GALNT4, B9D1, BABAM2, BAZ1A, BBS1, BCR, BEGAIN, BMAL2, BNC2, BOD1L1, BPHL, BPI, BPNT1, BRCA1, BRD1, BTLA, BTN3A1, BUB3, BUD13, C1QA, C21orf58, C3orf38, C3orf52, C4orf54, C5, C5AR1, C5orf15, C8orf89, CAAP1, CACNA1A, CACNA1E, CACNA2D4, CACNB1, CAGE1, CAMK2D, CAP2, CAPN14, CAPN8, CAPRIN1, CARD11, CARS2, CAVIN4, CBFA2T2, CBX4, CCDC112, CCDC117, CCDC148, CCDC150, CCDC169, CCDC178, CCDC25, CCDC28B, CCDC39, CCDC62, CCDC85B, CCL26, CCNJL, CCR7, CCSER1, CD163L1, CD1E, CD22, CD38, CDC42BPB, CDCA4, CDH8, CDHR3, CDHR5, CDK19, CDK9, CEACAM18, CELSR1, CEMIP2, CENPF, CENPO, CENPV, CEP162, CEP170, CER1, CERCAM, CFAP100, CFAP65, CFH, CFHR4, CFP, CGAS, CGN, CHD1L, CHD2, CHLSN, CHST9, CIP2A, CITED4, CKAP2, CLASP2, CLCA1, CLCN7, CLCNKA, CLCNKB, CLEC10A, CLEC1B, CLEC5A, CLTC, CLTCL1, CMTR1, CNNM1, CNOT6, CNST, CNTNAP3, COG3, COL12A1, COL13A1, COL4A3, COL5A1, COL6A3, COPZ2, COQ8B, CORO1B, CP, CPA2, CPAMD8, CPB1, CPEB3, CPTP, CPVL, CRACD, CRYBG1, CSF3R, CSMD3, CTXND2, CUBN, CUEDC2, CWC27, CXADR, CXorf66, CYP1B1, CYP2A7, CYP2C8, CYP3A4, DACH1, DACH2, DAPK1, DAPL1, DAPP1, DCAF11, DCC, DDO, DDR2, DEFB116, DGAT1, DHCR24, DHX38, DHX57, DIAPH2, DIP2C, DLGAP2, DMRTA1, DMXL1, DNAAF11, DNAAF5, DNAAF6, DNAH6, DNAH8, DNAI7, DNAJA1, DOCK3, DOCK5, DPP10, DPYD, DSC2, DSG2, DSG4, DSPP, DUSP29, DYM, DYRK3, DYSF, DYTN, EEIG1, EHBP1, EIF1, EIF2A, EIF2AK4, EIF2D, EIF2S2, EIF3B, EIF4E, EIF4G3, EIF5B, ENDOD1, ENGASE, EPCAM, EPG5, EPHA3, EPHA6, EPO, EPPK1, EPS15, EPS8L3, ERBB2, ERBB4, ERCC3, ERG, ERICH3, ERLEC1, ERP27, ERP44, ESF1, ESR1, ESYT1, EVI2A, EXOC4, EXOG, F5, FABP12, FABP4, FAM107B, FAM171A2, FAM78A, FARSA, FBLN1, FBXO38, FBXO43, FBXO9, FCSK, FIZ1, FLAD1, FNBP4, FOXJ3, FREM2, FRMD4A, FRMD5, FRY, FUS, FXR1, FXYD7, FZD1, G2E3, GAB4, GABBR1, GADD45B, GAK, GALNT18, GAPDHS, GCC1, GCGR, GCK, GCSAML, GFI1B, GFM1, GFPT1, GFRA1, GGCX, GGT1, GK, GLB1, GLB1L, GLDC, GLI2, GNA11, GOLGA2, GOLGA6L1, GOLIM4, GPA33, GPHA2, GPHN, GPR149, GRHL2, GRIA1, GRID2, GRIN2D, GRIN3B, GTPBP3, GTPBP8, GZF1, H3-7, H3C11, H3C15, H3C3, H4C11, H4C9, HAPLN2, HCN1, HDAC5, HEATR5A, HIPK1, HLA-B, HLA-DQA1, HMCN1, HMCN2, HMHB1, HNF1B, HNRNPM, HORMAD1, HPCAL1, HPDL, HPSE2, HSDL2, HSP90AB1, HSPA4L, HYCC1, HYDIN, IBTK, IFFO2, IFNA21, IFT57, IGFN1, IGSF5, IL1RAP, IL1RN, IL33R, IL4R, INPP5K, INTS6, INTU, IPPK, IQCE, IRAK1, IRX1, ISLR2, ITGA2B, ITGA3, ITGA8, ITGAD, ITGAE, ITPKC, ITPR1, ITPR3, IWS1, JAK2, KALRN, KANK1, KAT6B, KCNAB1, KCNIP2, KCNJ18, KCNQ3, KCNU1, KDM3B, KDM5A, KHSRP, KIAA0513, KIF21B, KIF26B, KIF2C, KIF6, KIFC2, KLHL29, KMT2C, KMT2D, KRT20, KRT5, KRT77, KRTAP3-2, KRTAP4-8, LAMA2, LAMA4, LAMC2, LARGE1, LARS2, LCN8, LCNL1, LCTL, LDHA, LHCGR, LIPC, LLGL2, LPA, LRP1B, LRP2, LRRC58, LRRC7, LRRC71, LRRK2, LRTM2, LSM14A, LTBP3, LTBP4, LYST, MACF1, MAEL, MAGEC1, MAGI1, MAK, MAP3K14, MAP3K21, MAPK11, MARVELD2, MAST1, MBD3L3, MBD5, MCF2, MCF2L, MCM3AP, MCM4, MCM7, MCM9, MCUB, MDM4, MDN1, MED12L, MED13, MEF2D, MEIOC, METTL16, MFAP5, MGAM, MIB1, MICU2, MID2, MIER3, MIGA1, MINK1, MMP16, MN1, MOCS1, MOG, MPDZ, MPP4, MRC1, MROH2A, MT-CYB, MT-ND4, MTMR10, MTMR6, MTRF1, MUC12, MUC16, MUC19, MUC2, MUC22, MYBL2, MYCBP2, MYCBPAP, MYH13, MYH7, MYH8, MYL5, MYO15A, MYO3B, MYO5B, MYT1, NACC2, NAGLU, NAT10, NAV1, NBPF11, NBPF9, NCAPH, NCCRP1, NCF1, NCKAP5, NCKAP5L, NCSTN, NDC80, NECAB1, NECTIN3, NEURL4, NFIB, NID1, NKTR, NLRP3, NMT1, NMU, NNT, NOA1, NOL4L, NOP2, NPPB, NPTX1, NQO1, NR1I2, NR2E1, NR4A3, NRAP, NRCAM, NRG3, NRG4, NRK, NSMAF, NSUN5, NT5C1A, NUDT12, NUP205, NUP214, NUP85, NUP88, NUTM1, NXNL2, OBSCN, OC90, ODF2L, OIP5, OLFML2A, OPA1, OR10G2, OR13A1, OR2C1, OR2T12, OR4D2, OR4K5, OR52N5, OR5T3, OSCP1, OTOGL, OTOR, OTUD1, OVCH1, PACRG, PAF1, PAGE3, PAK2, PAK3, PAPPA2, PARP1, PARP2, PARP4, PARVB, PARVG, PC, PCDHGA1, PCDHGB2, PCED1A, PCGF1, PCMT1, PDE2A, PDE4A, PDE4D, PDE8A, PDGFRB, PDGFRL, PDK3, PDZD2, PEAR1, PFAS, PGD, PGLYRP4, PGM1, PGRMC2, PHACTR2, PHIP, PIAS2, PICALM, PIEZO1, PIGQ, PIK3C2B, PIK3C2G, PILRA, PITPNM3, PITRM1, PKHD1, PKHD1L1, PLAGL2, PLD1, PLEKHG6, PLEKHG7, PLEKHM2, PLPP6, PLXDC1, PLXNA4, PMEL, PNPLA2, PNPLA7, PNRC2, POM121, POU2F3, PPEF2, PPFIA2, PPIL2, PPM1D, PPP1R12B, PPP1R15B, PPP2R2B, PPP2R3A, PPP2R5B, PPP6R2, PPT1, PRDM11, PRDM16, PRELID3B, PRKAG1, PRKCA, PRKD1, PRKDC, PRMT2, PROKR1, PRPF38A, PRR5L, PRRX1, PSME4, PTPN6, PTPRC, PTPRD, PTPRM, PTPRS, PYROXD2, RAB21, RAB24, RABEP1, RACGAP1, RAF1, RALGAPA1, RALGAPA2, RANBP3L, RAPGEF1, RAPGEF3, RASAL2, RASL12, RBFOX1, RBFOX2, RBM19, RBM45, RBM7, RBP3, RC3H1, RCOR3, RCVRN, RELN, REPIN1, RFX1, RFX6, RGS12, RHOBTB2, RHPN2, RIC1, RIMS3, RIN1, RMI2, RNF17, RNF8, RNH1, ROBO1, ROBO2, ROCK2, RORB, RPEL1, RPL15, RPS2, RPS6KA3, RRAGA, RRM2B, RSL1D1, RTKN, RTN1, RYR1, RYR2, SAP130, SATB2, SBF2, SCAI, SCAMP5, SCD5, SCEL, SCN3A, SCN5A, SCN7A, SDC3, SDK1, SEC23A, SEC61A1, SEL1L2, SEL1L3, SEMA4G, SERBP1, SERPINE3, SERPINF1, SERPINI2, SFI1, SH3BP4, SH3BP5L, SHCBP1L, SHPRH, SKOR2, SLAMF1, SLAMF7, SLC12A3, SLC13A2, SLC19A2, SLC20A2, SLC22A10, SLC22A16, SLC25A18, SLC25A21, SLC25A33, SLC25A52, SLC26A5, SLC31A1, SLC38A4, SLC39A2, SLC45A4, SLC4A4, SLC6A1, SLC6A3, SLC7A11, SLC8A1, SLC9C1, SLCO1C1, SLFN5, SLFNL1, SLX4IP, SMAD3, SMC5, SMIM5, SMYD2, SNCA, SNF8, SNRPA, SNRPG, SNU13, SNX17, SNX24, SOD1, SORL1, SP100, SP3, SP4, SPATA13, SPATA21, SPATA31D1, SPATA6L, SPG7, SPHK1, SPHKAP, SPICE1, SPINT1, SPMIP4, SPOCD1, SPRY1, SPSB2, SPTA1, SPTAN1, SPTBN2, SPTBN4, SPTBN5, SRARP, SRGAP2, SRP68, SRRM2, SRSF7, SSC4D, SSH2, ST6GALNAC1, ST6GALNAC3, ST6GALNAC5, STAG1, STAT4, STIL, STRADB, STUB1, STXBP2, STXBP5L, STXBP6, SULF1, SVOP, SWI5, SYNCRIP, SYNE1, SYT11, TAB1, TAB2, TACC2, TAF12, TAF3, TAGLN3, TARBP2, TBC1D30, TBL3, TCF20, TCF7, TCP1, TDG, TDRD10, TDRD6, TDRD9, TDRKH, TEP1, TET1, TEX47, TFAP2C, TFCP2L1, TFEB, TG, THBS2, TICRR, TJAP1, TKT, TLN2, TMCC1, TMCO6, TMEM132B, TMEM145, TMEM178B, TMEM202, TMEM260, TMEM45B, TMEM64, TMEM94, TMIGD1, TMOD1, TMPRSS3, TMPRSS6, TMPRSS9, TMTC3, TNFRSF14, TNNI3, TNNT1, TOMM40L, TOP1MT, TOX4, TP53, TPTE, TRAF1, TRAM2, TRERF1, TRIM25, TRIM29, TRIM49B, TRIP6, TRPM5, TRPS1, TRPV1, TRRAP, TSC1, TSHR, TST, TTC16, TTLL6, TTLL7, TTN, TUBB8B, TUBG1, TUBG2, TUT1, U2SURP, UBA3, UBA6, UBE2G1, UBR4, UEVLD, UGGT1, UHRF1, UHRF2, UNC45A, USH2A, USP46, USP53, UTP6, VCAM1, VDAC1, VIL1, VPS13A, VPS33B, VPS51, VPS54, VPS8, VSIR, VWA5A, VWA5B2, VWA8, VWF, WASHC1, WDFY2, WDR17, WDR24, WDR5, WDR62, WFS1, WLS, WNK1, WNT9B, WTIP, XPC, XRN2, ZAN, ZBTB16, ZBTB38, ZCCHC18, ZDHHC20, ZDHHC7, ZFPM2, ZHX2, ZMIZ1, ZMYND11, ZNF174, ZNF180, ZNF25, ZNF286A, ZNF30, ZNF311, ZNF382, ZNF385B, ZNF385C, ZNF431, ZNF551, ZNF572, ZNF582, ZNF598, ZNF718, ZNF723, ZNF737, ZNF836, ZNF93, ZNF98, ZNG1E, ZP4, ZSWIM5, ZXDC, ZYG11B

Column: mmc8.xlsx-BrM32-Ensembl_Gene_ID
Caption: that TP53mut and TP53mut;KRASmut lung-BrMs also displayed a higher number of neoantigens (Figure 1E; **Table S7**)  Table S7. Neoantigen predictions across the immunogenomics cohort (n = 30), related to Figure 1
Genes (43): ABCA3, ACE, AK4, AKAP9, ALOX12B, APMAP, ATF6B, BBS12, CAB39L, CAVIN2, CEP131, CHTF18, COL15A1, COL1A2, CUTA, DOCK2, EFR3A, FAF2, FICD, FOXC2, HCLS1, IGSF11, IKBIP, KLHL28, KRAS, MAP3K9, MOV10, MYH11, OSR2, PLXNB3, PPARG, PRCP, PTK2, PXDN, RPL28, SCG5, SEMA3E, SLC25A39, SUGP1, TM9SF3, TP53, TUBGCP6, XKR9

Column: mmc8.xlsx-BrM32-Gene_Name
Genes (44): ABCA3, ACE, AK4, AKAP9, ALOX12B, APMAP, ATF6B, BBS12, CAB39L, CAVIN2, CEP131, CHTF18, COL15A1, COL1A2, CUTA, DOCK2, EFR3A, FAF2, FICD, FOXC2, HCLS1, IGSF11, IKBIP, KLHL28, KRAS, MAP3K9, MOV10, MT-ND4, MYH11, OSR2, PLXNB3, PPARG, PRCP, PTK2, PXDN, RPL28, SCG5, SEMA3E, SLC25A39, SUGP1, TM9SF3, TP53, TUBGCP6, XKR9

Column: mmc8.xlsx-BrM36-Ensembl_Gene_ID; mmc8.xlsx-BrM36-Gene_Name
Genes (12): ALX3, APOBEC3F, CHP2, CLIP4, ITGB4, PCDHB8, PEG10, TAF5L, TP53, URB1, ZNF112, ZNF516

Column: mmc8.xlsx-BrM40-Ensembl_Gene_ID; mmc8.xlsx-BrM40-Gene_Name
Genes (52): ACVR1C, ATAD2, ATIC, BARX1, BTRC, CCDC186, CLIP2, CNN1, COL17A1, COQ8A, CRYBB1, CYP24A1, DCAF6, DNAJC13, DYNC2I1, EIF3F, FLT1, GIT2, GPR149, GRHL2, GTF2IRD1, HOXB2, IFTAP, IGBP1, IPO13, ITFG1, KCNK5, LEPR, LRFN1, LY9, LZTR1, MAGEE1, MAGEL2, MME, NID1, NR1D1, OAS1, PABPN1, PDE6G, PIK3CA, PTP4A3, RPAP3, SCN1A, SHC1, SLC19A1, SNX10, SPAG5, TMEM242, ZBTB1, ZBTB11, ZNF586, ZNF800

Column: mmc8.xlsx-BrM58-Ensembl_Gene_ID; mmc8.xlsx-BrM58-Gene_Name
Genes (46): AMMECR1, ASXL2, ATP7A, BMX, BRINP1, C16orf89, CLDN9, CLPTM1L, DNAI2, DNAJB6, DPP3, FPGT, GJA1, IL17RA, IRX2, KIAA1549L, KIAA1958, LPIN2, MAN2B1, MGA, MRPL39, MYO16, MYO7A, NKAP, NLRX1, NOL11, OCRL, PCDHA13, PCDHGA1, PDE8A, PLOD3, POU3F4, PTPRG, PXDN, RAB39B, RAI1, RPS6KB1, SDC3, TFCP2, TP53, TROAP, TTLL4, UTP14A, VWDE, XK, ZCCHC3

Column: mmc8.xlsx-BrM61-Ensembl_Gene_ID; mmc8.xlsx-BrM61-Gene_Name
Genes (8): CHRNA10, DOCK10, DUSP28, ESR1, IDS, JUNB, SGCB, ZNF823

Column: mmc8.xlsx-BrM62-Ensembl_Gene_ID; mmc8.xlsx-BrM62-Gene_Name
Genes (9): AKR1A1, ATXN7L2, CLDN3, LRCH3, MYORG, OSBPL11, POGZ, SRRT, ZWILCH

Column: mmc8.xlsx-BrM65-Ensembl_Gene_ID
Genes (35): BTN2A1, C5, CBX4, CCDC69, CCND1, CCNQ, CHADL, DDX3X, DIXDC1, DOCK6, EIF4EBP3, ERAP1, EXOC6B, FAM120C, FGD5, GOLGA2, H2AC12, HGF, KMT2C, MAP3K12, MFAP1, NCOR2, NIT1, PHC3, POLR3B, PSMB10, SLC37A3, STX18, STX1A, TAF6L, TBL3, TNFRSF11A, USP33, VIRMA, ZNF267

Column: mmc8.xlsx-BrM65-Gene_Name
Genes (37): BTN2A1, C5, CBX4, CCDC69, CCND1, CCNQ, CHADL, DDX3X, DIXDC1, DOCK6, EIF4EBP3, ERAP1, EXOC6B, FAM120C, FGD5, GOLGA2, H2AC12, HGF, KMT2C, MAP3K12, MFAP1, MT-CO1, MT-ND4L, NCOR2, NIT1, PHC3, POLR3B, PSMB10, SLC37A3, STX18, STX1A, TAF6L, TBL3, TNFRSF11A, USP33, VIRMA, ZNF267

Column: mmc8.xlsx-BrM68-Ensembl_Gene_ID; mmc8.xlsx-BrM68-Gene_Name
Genes (18): DST, E2F5, FANCI, GRAMD4, GRB7, ISOC1, ITGA5, MRPL15, NELFA, PIP5K1C, PRRT3, PSMD12, SDHB, SNX33, TFIP11, TOB2, TRPV4, U2SURP

Column: mmc8.xlsx-BrM74-Ensembl_Gene_ID; mmc8.xlsx-BrM74-Gene_Name
Genes (22): AMPD2, ARF5, ASPH, CD46, CES2, CFAP96, CHERP, COMMD1, EEF2K, G6PD, HEY2, KCNJ8, MAGEL2, MAPK15, MCC, OGDH, PHACTR4, PHF3, POGLUT3, PRUNE1, PTK7, TLNRD1

Column: mmc8.xlsx-BrM82-Ensembl_Gene_ID; mmc8.xlsx-BrM82-Gene_Name
Genes (24): AHI1, BIRC6, CARNS1, CD19, E2F3, ERVMER34-1, GCNT1, GPR21, LRP2, LYSMD3, MON2, PDE4C, PPP1CA, SOS1, TMEM108, TRMT5, TRPV4, TUBB3, VPS45, XAB2, ZDHHC4, ZNF197, ZNF468, ZSWIM5

Column: mmc8.xlsx-BrM92-Ensembl_Gene_ID; mmc8.xlsx-BrM92-Gene_Name
Genes (6): APH1A, EYA4, GATA3, HDAC1, TBC1D24, UBE3B

Column: mmc8.xlsx-BrM96-Ensembl_Gene_ID
Genes (53): ADGRA2, AMBRA1, AMER1, ARL13B, ASTN1, ASXL1, ATP13A2, ATP2B4, BBS7, COL5A1, COX7B, EEF1AKMT3, FASTKD2, FLNC, GOLGA3, GOLPH3, GPR108, IQSEC2, KCNG3, KCNT2, KDM5C, KIF13B, MAGEL2, MAP2K3, MAPK4, NEK1, NSRP1, PCID2, PSMB7, PTPN11, RECQL5, RHBDD2, SEMA3E, SGSH, SLITRK2, SPP2, SPTB, ST18, SUCO, TAB3, TMBIM1, TMEM200A, TNRC6B, TP53, TRIM59, TRUB2, TULP4, UBE4B, USP5, ZNF335, ZNF574, ZNF627, ZNF670

Column: mmc8.xlsx-BrM96-Gene_Name
Genes (54): ADGRA2, AMBRA1, AMER1, ARL13B, ASTN1, ASXL1, ATP13A2, ATP2B4, BBS7, COL5A1, COX7B, EEF1AKMT3, FASTKD2, FLNC, GOLGA3, GOLPH3, GPR108, IQSEC2, KCNG3, KCNT2, KDM5C, KIF13B, MAGEL2, MAP2K3, MAPK4, MT-ND2, NEK1, NSRP1, PCID2, PSMB7, PTPN11, RECQL5, RHBDD2, SEMA3E, SGSH, SLITRK2, SPP2, SPTB, ST18, SUCO, TAB3, TMBIM1, TMEM200A, TNRC6B, TP53, TRIM59, TRUB2, TULP4, UBE4B, USP5, ZNF335, ZNF574, ZNF627, ZNF670

Column: mmc8.xlsx-BrM101-Ensembl_Gene_ID
Genes (59): ABCF2, ANKMY1, ARSK, ATG7, ATP2B4, BRAF, C1QB, C1orf115, CARD11, COL5A1, COL7A1, CPA5, CPD, DDX11, DNAJC6, DOCK10, DOCK4, EBF1, EPHA3, F5, FASTKD4, FCER1A, GATA3, HAT1, HBS1L, HEATR6, HEY2, HIPK1, IRF2BPL, LAMA4, MAP3K4, MESP2, MIS18A, MOAP1, MS4A14, MST1R, NCOA1, NIN, NLRP3, NPAS2, NPHP4, OR2AK2, PCDHB7, PDE12, PLXNA1, RASGRP1, RCN1, ROBO4, RPP25L, SEPTIN4, SFMBT2, SMTN, TCEAL2, TNFAIP3, TRIP6, TRPC6, ZFPM2, ZNF404, ZNF7

Column: mmc8.xlsx-BrM101-Gene_Name
Genes (59): ABCF2, ANKMY1, ARSK, ATG7, ATP2B4, BRAF, C1QB, C1orf115, CARD11, COL5A1, COL7A1, CPA5, CPD, DDX11, DNAJC6, DOCK10, DOCK4, EBF1, EPHA3, F5, FASTKD4, FCER1A, GATA3, HAT1, HBS1L, HEATR6, HEY2, HIPK1, IRF2BPL, LAMA4, MAP3K4, MESP2, MIS18A, MOAP1, MS4A14, MST1R, MT-CYB, NCOA1, NIN, NLRP3, NPAS2, NPHP4, OR2AK2, PCDHB7, PDE12, PLXNA1, RASGRP1, RCN1, ROBO4, RPP25L, SFMBT2, SMTN, TCEAL2, TNFAIP3, TRIP6, TRPC6, ZFPM2, ZNF404, ZNF7

Column: mmc8.xlsx-BrM105-Ensembl_Gene_ID; mmc8.xlsx-BrM105-Gene_Name
Genes (39): ACKR1, ADGRF5, ARID2, BBIP1, CERS4, COL7A1, CYP2R1, DNMT3A, DUSP5, FICD, GK, GUCY2C, HDAC8, IQGAP3, KEAP1, KIAA1586, KIF14, MAGEL2, MSL3, MVD, N4BP1, NFE2L3, NRAS, PPP2R1A, PRPF18, PTPRB, RALGDS, RNF43, SLC26A6, SLC30A10, SLC9A3, SPEN, STIMATE, TFDP2, TMEM14B, TRPC6, UROS, VDAC1, ZSCAN31

Column: mmc8.xlsx-BrM108-Ensembl_Gene_ID; mmc8.xlsx-BrM108-Gene_Name
Genes (6): A2M, CPZ, DNMT3A, IRX3, OR2M3, PLXNA3

Column: mmc8.xlsx-BrM109-Ensembl_Gene_ID; mmc8.xlsx-BrM109-Gene_Name
Genes (56): ABCB1, ABHD3, ALS2CL, CBLL1, COL3A1, COL5A2, COQ10A, DBT, DOP1B, ESRRG, FCHSD2, GFRA2, GXYLT1, HCST, IL10RB, ITGA2, JADE2, KRAS, LEMD2, MAGEL2, MFAP2, MGA, MLLT3, MRGPRF, OLFML1, OR4D9, OTOP3, PFDN2, PPP1R7, PRSS23, PTPRG, RBM10, REXO4, SBF1, SCAF11, SDC2, SDHAF3, SENP7, SLC24A2, SMG1, SNTG1, SPATC1L, STARD4, TANC2, TBC1D22A, THADA, TLR4, TMEM87A, TRIM5, TRPC4AP, TRRAP, URB1, ZNF189, ZNF331, ZNF521, ZNF536

Column: mmc8.xlsx-BrM110-Ensembl_Gene_ID
Genes (26): CTC1, DHX37, DYM, FLT4, FNDC3A, HSPG2, HTR2C, INPP4B, KATNIP, KDSR, KRAS, LGALS8, LRRC7, MBNL2, MCM10, MISP, MYO1F, NKAIN4, PDE4C, PIK3C2G, SIGLEC1, SMARCC1, TRPV6, TXNRD1, UAP1, UNC45A

Column: mmc8.xlsx-BrM110-Gene_Name
Genes (27): CTC1, DHX37, DYM, FLT4, FNDC3A, HSPG2, HTR2C, INPP4B, KATNIP, KDSR, KRAS, LGALS8, LRRC7, MBNL2, MCM10, MISP, MT-ND5, MYO1F, NKAIN4, PDE4C, PIK3C2G, SIGLEC1, SMARCC1, TRPV6, TXNRD1, UAP1, UNC45A

Column: mmc8.xlsx-BrM112-Ensembl_Gene_ID; mmc8.xlsx-BrM112-Gene_Name
Genes (5): BLOC1S4, DUSP6, EP400, KCNA5, MTFR1L

Column: mmc8.xlsx-BrM137-Ensembl_Gene_ID; mmc8.xlsx-BrM137-Gene_Name
Genes (25): ABCB10, ABCG8, APOBEC3F, BLNK, H3C10, HGF, IL1R2, LDHC, MAGEL2, MS4A7, OR2M3, PEPD, PIK3AP1, RUSF1, SCN7A, SLC18A2, SLC43A3, SMARCA4, SPAG17, SRP68, TBC1D15, TP53, USP22, ZFP36L1, ZNF649

Column: mmc8.xlsx-BrM138-Ensembl_Gene_ID; mmc8.xlsx-BrM138-Gene_Name
Genes (15): DNAH5, DOCK6, FHL1, FRRS1, GPATCH4, HIP1R, HTR3C, IFT88, NAF1, NRDC, SHROOM3, SLC25A5, TUBG2, USP11, ZDHHC5

Column: mmc8.xlsx-BrM167-Ensembl_Gene_ID
Genes (242): AARD, ABL2, ADGRE5, ADRB2, AFF4, AGPAT3, AKR1A1, ALDOB, ALG1, ALG10B, AP5B1, APMAP, APOBEC3B, APOBEC3F, APOO, ARHGEF39, ARID1B, ASB16, ASCC2, BCL2L13, BMAL1, BRD2, BTN3A1, C1orf122, CA9, CABIN1, CBFA2T2, CCDC8, CCDC88B, CCT3, CD2, CD207, CD38, CD86, CDCA4, CEACAM21, CEMIP2, CENPF, CEPT1, CGAS, CHTF18, CITED4, CNOT3, CTNNAL1, CUL4A, CWF19L1, DCK, DCLRE1B, DDX55, DDX56, DENND1C, DENND4A, DEPDC5, DHDH, DHRSX, DHX37, DNAJC13, DOCK10, DYNAP, EGLN2, EIF4G3, ELMOD3, EMILIN2, EMP1, ENTR1, EPB41, EPB41L4B, EPG5, EPS8, ERAP1, ERCC5, ETFB, ETV3, ETV7, EVI5, FLNB, FNBP4, FUCA2, GCA, GEMIN4, GFER, GFM2, GTF3C1, GTPBP3, HELZ2, HENMT1, HES2, HIPK1, HS1BP3, IDNK, IFI16, IFNAR1, IFNAR2, IGFBP7, IL1RN, IL4R, IMPDH1, INPP1, INTS6, IPPK, IRAK4, KATNIP, KCNK6, KCTD20, KIF1B, KIF2C, KLHL25, KLRG2, KRT14, KRT7, LMAN1, LRRC7, LRRK1, MACF1, MAP3K8, MARCKS, MC1R, MCEE, MCM3, MCUB, MGAT2, MIIP, MIS18BP1, MLLT10, MORN2, MPPE1, MRPS24, MRPS30, MRTFA, MTCH1, MTMR6, MYCBP2, MYO1C, MZT2A, N4BP3, NASP, NCF1, NIPAL3, NMT1, NOA1, NPC2, NUDCD3, NUP214, NUP98, ODF2L, OR2AK2, PAAF1, PAFAH2, PAK1IP1, PARP1, PGLYRP2, PGM1, PICALM, PIGQ, PIK3CG, PITRM1, PNRC2, POLB, PRDM1, PRDM2, PRELID3B, PRMT2IP, PSMB4, PUS7L, QRICH2, RABEPK, RCOR3, REST, RFPL2, RFTN1, RHOT2, RIC8A, RNF126, RNF213, RPL15, RPL18, RRBP1, RTKN, RTL10, SCAF4, SCML4, SEL1L3, SELP, SERPINA10, SETX, SFI1, SGSH, SIRPB1, SLC35B1, SLC6A1, SLX4IP, SNRPA, SP3, SPATA20, SPRING1, SRD5A1, SUMF1, SVIL, TAB2, TBC1D14, TBL2, TJAP1, TLR5, TMEM70, TOR1AIP1, TP53, TRAP1, TRAPPC10, TRMT2A, TSPEAR, TST, TUFT1, TULP2, TULP4, UBASH3A, UPF2, UQCRC2, USP30, UTP20, VARS1, VPS13D, VPS26C, VSIR, WASHC4, WDR46, XAB2, XIRP1, XRCC1, YDJC, ZBTB24, ZBTB40, ZFAND2B, ZFYVE26, ZMYM6, ZNF101, ZNF302, ZNF543, ZNF614, ZNF823, ZNF92, ZNF93, ZPR1

Column: mmc8.xlsx-BrM167-Gene_Name
Genes (244): AARD, ABL2, ADGRE5, ADRB2, AFF4, AGPAT3, AKR1A1, ALDOB, ALG1, ALG10B, AP5B1, APMAP, APOBEC3B, APOBEC3F, APOO, ARHGEF39, ARID1B, ASB16, ASCC2, BCL2L13, BMAL1, BRD2, BTN3A1, C1orf122, CA9, CABIN1, CBFA2T2, CCDC8, CCDC88B, CCT3, CD2, CD207, CD38, CD86, CDCA4, CEACAM21, CEMIP2, CENPF, CEPT1, CGAS, CHTF18, CITED4, CNOT3, CTNNAL1, CUL4A, CWF19L1, DCK, DCLRE1B, DDX55, DDX56, DENND1C, DENND4A, DEPDC5, DHDH, DHRSX, DHX37, DNAJC13, DOCK10, DYNAP, EGLN2, EIF4G3, ELMOD3, EMILIN2, EMP1, ENTR1, EPB41, EPB41L4B, EPG5, EPS8, ERAP1, ERCC5, ETFB, ETV3, ETV7, EVI5, FLNB, FNBP4, FUCA2, GCA, GEMIN4, GFER, GFM2, GTF3C1, GTPBP3, HELZ2, HENMT1, HES2, HIPK1, HS1BP3, IDNK, IFI16, IFNAR1, IFNAR2, IGFBP7, IL1RN, IL4R, IMPDH1, INPP1, INTS6, IPPK, IRAK4, KATNIP, KCNK6, KCTD20, KIF1B, KIF2C, KLHL25, KLRG2, KRT14, KRT7, LMAN1, LRRC7, LRRK1, MACF1, MAP3K8, MARCKS, MC1R, MCEE, MCM3, MCUB, MGAT2, MIIP, MIS18BP1, MLLT10, MORN2, MPPE1, MRPS24, MRPS30, MRTFA, MT-ND6, MTCH1, MTMR6, MYCBP2, MYO1C, MZT2A, N4BP3, NASP, NCF1, NIPAL3, NMT1, NOA1, NPC2, NUDCD3, NUP214, NUP98, ODF2L, OR2AK2, PAAF1, PAFAH2, PAK1IP1, PALM2AKAP2, PARP1, PGLYRP2, PGM1, PICALM, PIGQ, PIK3CG, PITRM1, PNRC2, POLB, PRDM1, PRDM2, PRELID3B, PRMT2IP, PSMB4, PUS7L, QRICH2, RABEPK, RCOR3, REST, RFPL2, RFTN1, RHOT2, RIC8A, RNF126, RNF213, RPL15, RPL18, RRBP1, RTKN, RTL10, SCAF4, SCML4, SEL1L3, SELP, SERPINA10, SETX, SFI1, SGSH, SIRPB1, SLC35B1, SLC6A1, SLX4IP, SNRPA, SP3, SPATA20, SPRING1, SRD5A1, SUMF1, SVIL, TAB2, TBC1D14, TBL2, TJAP1, TLR5, TMEM70, TOR1AIP1, TP53, TRAP1, TRAPPC10, TRMT2A, TSPEAR, TST, TUFT1, TULP2, TULP4, UBASH3A, UPF2, UQCRC2, USP30, UTP20, VARS1, VPS13D, VPS26C, VSIR, WASHC4, WDR46, XAB2, XIRP1, XRCC1, YDJC, ZBTB24, ZBTB40, ZFAND2B, ZFYVE26, ZMYM6, ZNF101, ZNF302, ZNF543, ZNF614, ZNF823, ZNF92, ZNF93, ZPR1

Column: mmc8.xlsx-BrM169-Ensembl_Gene_ID; mmc8.xlsx-BrM169-Gene_Name
Genes (40): AFF4, ALDOB, APOO, ARHGAP20, BTN3A1, CDCA4, CEMIP2, CERCAM, CSF3R, ERBB2, FZD1, GRIN2D, HIPK1, IGSF5, IL4R, IPPK, KRT5, MCUB, NUP214, OTUD1, PC, PGD, PGM1, PICALM, PNRC2, RHPN2, RPL15, RTKN, SFI1, SH3BP4, SNRPA, SP3, SPHKAP, SRARP, TAB2, TET1, TP53, TST, VSIR, ZBTB38
